Paper: PMC5114527
Source: Rummagene, which extracts columns of genes from supplementary tables. Genes are given as human symbols even where the study used another organism, and not in the table's order.

Column: ncomms13357-s3.xls-Supplementary_Data_1-Unnamed_4
Caption: Supplementary Data 2Transferability of novel loci in other anthropometric GWAS
Genes (97): ACAN ADAMTS17 ADAMTSL3 ADGRG6 ANP32B ARL14EP ARL15 ATAD5 ATXN2L BDNF CABLES1 CADM2 CCDC66 CCDC91 CDK6 CENPO CRADD CSE1L DCST2 DIS3L2 DNM3 DNMT3A DOT1L DSE DYM EFEMP1 EIF2AK3 ESR1 FAIM2 FILIP1 FNDC3B FOXO3 FTO FUBP3 GANAB GDF5 GKAP1 GNA12 HEXIM2 HHIP HMGA2 HOXA11 IGF1R ILF3 INSR IPPK ITCH ITIH1 JAZF1 KCNQ1 L3MBTL3 LCORL LGR4 LOXL1 LTBP1 MAP2K5 MFAP2 MIEF1 MTMR11 NRXN3 PAPPA PAPPA2 PCSK5 PI4KB PLXND1 PML POC5 PPARD PRSS8 PTCH1 RAB3GAP1 RBL2 RFT1 RFX7 RSPO3 SBNO1 SCMH1 SERPINH1 SFXN2 SLC22A4 SLC22A5 SLIT3 SSR1 SUPT3H SYN3 TBX15 TFAP2B TNNI3K TSEN15 UBE2Z ZBTB38 ZFAT ZMIZ1 ZNF341 ZNF367 ZNF664 ZNRF3

Column: ncomms13357-s3.xls-Supplementary_Data_1-Unnamed_6
Caption: Supplementary Data 2Transferability of novel loci in other anthropometric GWAS
Genes (173): ACAN ADAMTS17 ADAMTS3 ADAMTS9 ADAMTSL3 ADCY3 ADGRG6 AKTIP ANP32B ARL14EP ARL15 ATAD5 ATXN2L BDNF BMP2 BMP6 BNC2 BOD1 C14orf39 C17orf67 C6orf15 CABLES1 CADM2 CCDC91 CCNL1 CD47 CDK6 CELF1 CENPP CENPW CHCHD7 COBLL1 CRADD CSE1L DCST2 DIS3L2 DLEU7 DNM3 DNMT3A DOT1L DSE DYM EFEMP1 EIF2AK3 ESR1 ETV5 FAIM2 FANCL FBXW11 FGFR4 FILIP1 FNDC3B FOXO3 FRS2 FTO FUBP1 FUBP3 GANAB GDF5 GH2 GHSR GIPC2 GKAP1 GNA12 GNPDA2 GP2 GPRC5B GSDMC H1-10 HEXIM2 HHIP HLA-DRA HMGA1 HMGA2 HOXA11 HTR1D IGF1R IGF2BP2 IGFBP3 IGFBP4 IL17RC ILF3 INSR ITCH ITIH1 JAZF1 KCNJ12 KCNQ1 L3MBTL3 LCORL LEMD2 LGR4 LIN28B LOXL1 LTBP1 LY86 LYPLAL1 MAP2K5 MC4R MEF2C MFAP2 MIEF1 MTMR11 NEGR1 NFAT5 NFATC4 NFE2L3 NOG NPR3 NRXN3 OLFM4 PAPPA PAPPA2 PCSK5 PI4KB PIK3C3 PITX1 PLXND1 PML POC5 POLR1F PPARD PPARG PRKG2 PRSS8 PTBP2 PTCH1 RAB3GAP1 RFT1 RFX7 RPL34 RPS6KA5 RSPO3 RUNX2 SBNO1 SCMH1 SDR16C5 SEC16B SERPINH1 SFXN2 SLC22A4 SLC22A5 SLC30A10 SLCO1C1 SLIT3 SNRPC SOCS2 SOCS5 SPAG17 SPIN1 SPRYD7 SSR1 TASOR TBX15 TENT5A TFAP2B TIMP3 TMEM18 TMEM38B TNNI3K TNS1 TSEN15 UBE2Z ZBTB38 ZCCHC24 ZFAT ZMIZ1 ZNF341 ZNF367 ZNF462 ZNF664 ZNF678 ZNRF3

Column: ncomms13357.nxml--Unnamed_2
Caption: with conventional anthropometric traits; two for AvPC1, two for AvPC3 and two for AvPC4 (**Table 1**)  Association results for novel loci with avPC of body shapeNext geneCD47LEMD2GANABRPS6KA5ARL15ANP32B
Genes (6): ANP32B ARL15 CD47 GANAB LEMD2 RPS6KA5
